Source: Rummagene, which extracts columns of genes from supplementary tables. Genes are given as human symbols even where the study used another organism, and not in the table's order.

Genes (8): EGR1 FOS FOSL1 FOSL2 JUN JUNB JUND STAT3
Column: 1471-2164-9-S2-S22.nxml--Gene_Symbol
Caption: deterioration of prostate cancer, the gene expression levels of these transcription factors decrease (Fig. **4**)  Expression profiles of the predicted transcription factor in the Oncomine databaseJUNJUNBJUNDFOSFOSL1FOSL2EGR1STAT3

Paper: PMC2559887
